Paper: PMC10781420
Source: Rummagene, which extracts columns of genes from supplementary tables. Genes are given as human symbols even where the study used another organism, and not in the table's order.

Column: ijmm-53-02-05341.nxml--HOX_gene
Caption: fibroblast proliferation and cardiac hypertrophy related to cardiovascular problems were discussed (Fig. 3 and **Table II**)  Relevance of HOX genes in other cardiovascular biologyHOXB13HOXA5HOXB7HOXC6HOXC8HOXB5HOXA3HOXA13HOXA4HOXA9HOXA10
Genes (9): HOXA10, HOXA13, HOXA3, HOXA4, HOXA5, HOXA9, HOXB13, HOXB5, HOXB7
